Paper: PMC6230386
Gene lists read by software from the paper's tables and supplementary files (Rummagene). Names were converted to human gene symbols, whatever the organism studied; row order is not kept.

Column: 5796102.f1.docx-0-Gene_name
Caption: Table S1: list of the primer sets used in the study. Supplementary Figure S1: HPLC profile of gossypol in cotton seed extracts. Supplementary Figure S2: effect of gossypol (GSP) on the viability of C2C12 myotubes. Supplementary Figure S3: effect of GSP on the phosphorylation of AMPK in C2C12 myotubes. Supplementary Figure S4: effect of GSP on antioxidant enzymes. Supplementary Figure S5: effect of GSP on gluconeogenesis enzymes  Click here for additional data file
Genes (5): SLC2A4 G6PC1 PCK2 FBP1 PDK1
